Source: Rummagene, which extracts columns of genes from supplementary tables. Genes are given as human symbols even where the study used another organism, and not in the table's order.

Genes (12): LRRC31 KIF3C FLRT3 PANX1 AXIN2 TMEM44 AK1 FAH DAO PCDH10 CPB2 C8A
Column: 41598_2025_10073_MOESM2_ESM.xlsx-S18_Org_spec_Pos_sel-Unnamed_1

Paper: PMC12319086
